Paper: PMC12264050
Source: Rummagene, which extracts columns of genes from supplementary tables. Genes are given as human symbols even where the study used another organism, and not in the table's order.

Column: 41746_2025_Article_1854.nxml-Table_6-Concept
Genes (8): C7, C5, C2, C12orf57, C4A, C6, C3, C9
